Paper: PMC5099936
Gene lists read by software from the paper's tables and supplementary files (Rummagene). Names were converted to human gene symbols, whatever the organism studied; row order is not kept.

Column: srep36205-s1.xls-S1-gene-disease-Gene; srep36205-s1.xls-S2-gene_disease_all-Gene
Caption: Supplementary Information
Genes (344): ABCD1, ABL1, ACE, ACHE, ACP3, ACVR2A, ADA, ADORA1, ADORA2A, ADORA3, ADRA1A, ADRA2A, ADRB1, ADRB2, ADRB3, AGTR1, AKR1B1, ALDH1A1, ALK, ALOX5, ALPL, ANPEP, APOB, APP, AR, ARSB, ATP1A1, ATP4A, AURKA, AVPR2, BACE1, BBOX1, BCL2, BDKRB2, BRAF, BTK, C5, CA2, CACNA1B, CACNA1C, CACNA1G, CACNA2D1, CALCA, CALCR, CASP8, CASR, CCKAR, CCKBR, CCR4, CCR5, CCR9, CD19, CD2, CD22, CD274, CD33, CD3E, CD44, CD52, CD6, CDH5, CEL, CETP, CFTR, CHRM1, CHRM3, CHRM4, CHRNA7, CLCA1, CLCN2, CLU, CNR1, CNTFR, COL18A1, COMT, CRAT, CSF2, CSF2RA, CSF3, CSF3R, CSNK2B, CTLA4, CTSK, CUBN, CXCL8, CYP17A1, CYP19A1, CYSLTR1, DAO, DDC, DGAT1, DHFR, DHODH, DMD, DNASE1, DNMT1, DPP4, DRD1, DRD2, DRD3, EDNRA, EGF, EGFR, ELANE, EPOR, ERBB2, ERBB3, ESR1, F10, F13A1, F2, F2R, F7, F8, F9, FFAR4, FGF4, FGFR1, FGFR2, FKBP1A, FLT1, FLT3, FOLH1, FOLR1, FSHR, GAA, GABBR1, GABRA1, GAD2, GALNS, GAST, GBA1, GCG, GCGR, GHR, GHRHR, GHSR, GLA, GLP1R, GLP2R, GNRH1, GNRHR, GRIA1, GRIN1, GUCY2C, GUSB, HCAR2, HDAC1, HEXA, HGF, HLA-A, HMGCR, HPD, HPGD, HPSE, HRH1, HRH2, HRH3, HSPD1, HTR1A, HTR1D, HTR2A, HTR2C, HTR3A, HTR4, HTR6, HYAL1, ICAM1, IDS, IDUA, IFNA2, IFNAR1, IFNAR2, IFNG, IFNGR1, IFNLR1, IGF1R, IL11RA, IL12B, IL13, IL17A, IL17RA, IL1A, IL1B, IL1R1, IL1RN, IL23A, IL27, IL2RA, IL5, IL5RA, IL6, IL6R, IMPDH1, INSR, ITGAL, JAK3, KCNH2, KCNMA1, KDR, KLK3, KLKB1, LEPR, LGALS3, LHCGR, LIPA, LPL, MAGEA3, MAN2B1, MAOA, MAOB, MAPT, MBP, MC2R, MET, MME, MMP1, MMP8, MPL, MS4A1, MTOR, MTTP, MUC1, MUC16, NFE2L2, NFKB1, NISCH, NPC1L1, NPR1, NR1H4, NR3C1, NR3C2, NRG1, NTRK1, ODC1, OPRK1, OPRL1, OPRM1, OXTR, P2RY12, P2RY2, PCSK9, PDCD1, PDE1A, PDE3A, PDE4A, PDE5A, PDGFRB, PGR, PIK3CA, PLA2G7, PLAT, PLAU, PLG, PLK1, PNLIP, POLA1, PPARA, PPARG, PPIA, PRKCD, PROC, PTAFR, PTGDR, PTGER1, PTGER2, PTGFR, PTGIR, PTGS1, PTGS2, PTH, PTH1R, PTMA, RARA, RARB, REN, RHD, ROCK1, RPE65, RXFP1, S100A9, S1PR1, SCN5A, SCN9A, SCNN1A, SCTR, SERPINA1, SERPINC1, SERPING1, SI, SLC10A2, SLC12A3, SLC18A2, SLC22A12, SLC5A2, SLC6A1, SLC6A2, SLC6A3, SLC6A4, SLC6A9, SLC9A3, SMO, SNRNP70, SOAT1, SOD1, SOST, SRD5A2, SV2A, TACR1, TACR2, TBXA2R, TBXAS1, TERT, TGFB1, TGFB2, TGFBR1, THBD, TLR3, TLR4, TLR9, TNF, TNFRSF8, TNFSF11, TNFSF13B, TNNC1, TOP1, TOP2A, TP53, TPBG, TPH1, TRHR, TRPV1, TSHR, TTR, TUBB, TYMP, TYMS, TYR, UGCG, VDR, VEGFA, VIPR1, VWF, XDH

Column: srep36205.nxml--Gene
Caption: level and an additional 56 pairs only at the protein level (Supplementary Table S2). **Table 1**  A select subset of the unique gene-disease associations with their predicted tissue assignments and gene expression intensitiesACPPAGTR1CD22CHRM1DMDGLAHCAR2MC2RPPIAPRKCDSCN9ASLC12A3TUBBVDR
Genes (14): ACP3, AGTR1, CD22, CHRM1, DMD, GLA, HCAR2, MC2R, PPIA, PRKCD, SCN9A, SLC12A3, TUBB, VDR
